Gene lists read by software from the paper's tables and supplementary files (Rummagene). Names were converted to human gene symbols, whatever the organism studied; row order is not kept.

Genes (49): ACAA2, ACSL1, ADH1B, AHNAK, AK1, APOA2, APOE, ATP2A1, CALML5, CASP14, CKM, COL1A1, COL1A2, COL3A1, COL4A5, COL6A2, COL7A1, CST6, CSTA, DPT, DSC1, ENO3, FABP5, FHL1, FMOD, H1-4, KRT15, KRT16, KRT6A, KRT77, LUM, MB, MIF, MYH1, MYH2, MYL1, MYL2, PVALB, S100A7, S100A8, S100A9, SFN, TAGLN, TMSB4X, TNC, TNNC2, TPM1, TPM2, TUBB4B
Column: etm-14-04-3004.nxml--Gene_abbreviation
Caption: 51 proteins were identified to be differentially expressed between diseased and normal skin tissue (**Table I**)  Differentially expressed proteins identified in PCAFABP5KRT16S100A9CALML5S100A8S100A7KRT6ATNCDSC1COL3A1CASP14TPM1MIFCST6COL1A1COL6A2APOECOL7A1LUMFMODTAGLNCOL4A5DPTCOL1A2CSTAgi|166343769SFNKRT77HIST1H1EAPOA2TUBB4BACAA2gi|9857759ATP2A1AK1ACSL1FHL1ADH1BAHNAKMYH1PVALBENO3KRT15MYH2TPM2TMSB4XTNNC2MYL2MBCKMMYL1

Paper: PMC5585729
